Gene lists read by software from the paper's tables and supplementary files (Rummagene). Names were converted to human gene symbols, whatever the organism studied; row order is not kept.

Genes (8): CDC20 CCNE1 CDK1 CCNB1 CDC25A DTNBP1 CDC25B TGFB1
Column: 41598_2021_4055_MOESM3_ESM.docx-0-Name
Caption: The shRNA-**1**  Supplementary Table 1

Paper: PMC8742032
